Source: Rummagene, which extracts columns of genes from supplementary tables. Genes are given as human symbols even where the study used another organism, and not in the table's order.

Genes (11): ABCA8, ABCC1, AKR1C4, CYP27A1, DHCR24, EBP, HMGCL, HSD3B7, SLC36A1, SLC6A6, SLCO1A2
Column: main.nxml--Genes_Associated
Caption: these genes are expressed in the brain and involved in the transport of taurine. **Table 1**  List of Bile Acid (BA) Reactions from Our Metabolic Analysis of Brain RegionsAKR1C4ABCC1SLCO1A2SLC6A6CYP27A1ABCA1, ABCG5, ABCG8SLC36A1ABCA8SLC10A1, SLC10A2EBPHMGCLDHCR24HSD3B7HSD3B1, HSD3B2

Paper: PMC7691449
